Paper: PMC3217937 (part 18 of 20)
Source: Rummagene, which extracts columns of genes from supplementary tables. Genes are given as human symbols even where the study used another organism, and not in the table's order.

Column: 1756-0500-4-471-S5.XLS-sourceBatch660110-Renal_cell_carcinoma_vs_normal_Boer_J_M_et_al
Caption: In the total of 7**5**  Additional file 5Table S4. 72 differentially expressed gene sets  Click here for file
Genes (782): ABAT ABCA8 ABCB1 ABCB6 ABCC3 ABCC6 ABHD12 ABHD12B ACAD8 ACAP3 ACKR3 ACLY ACMSD ACOX2 ACSM2A ACSM3 ACSS3 ACVR1 ACY1 ADAMTSL3 ADAMTSL4 ADCK1 ADGRG1 ADH1B ADH1C ADH4 ADI1 ADISSP ADK ADM ADO ADORA1 ADORA3 ADRA2C AFF3 AFM AGPAT3 AHCYL2 AIF1 AIF1L AIFM1 AK4 AKR7A2 ALAD ALB ALDH1B1 ALDH1L1 ALDH4A1 ALDOB ALG2 ALOX5AP AMER3 AMPD3 ANAPC7 ANGPTL3 ANGPTL4 ANK3 ANPEP ANTXR2 ANXA2 ANXA6 AP1M2 AP2A2 APBB1 APBB2 APH1B APOB APOM APPL1 AQP7 AREL1 ARGLU1 ARHGAP15 ARHGAP17 ARHGAP24 ARHGAP4 ARL14EP ARL4C ARL5A ARL6IP5 ASB3 ASCC3 ASIC2 ASPHD2 ASS1 ASTN1 ATAT1 ATG16L2 ATP2B2 ATP6V1B1 AZIN1 B3GALT4 B3GNT9 BAAT BAZ1A BAZ2A BCAP29 BCL2A1 BHLHE41 BHMT BID BIRC3 BKGD BLTP3B BMP2K BOC BRINP3 BRPF3 BSCL2 BST2 BTAF1 BTBD10 C1QB C3AR1 C3orf18 C7 CALB1 CAMK1 CAND1 CAPN10 CAPN3 CARF CCDC149 CCDC88A CCL4 CCL4L1 CCNJ CD24 CD53 CD81 CD83 CDCA2 CDH5 CELF6 CENATAC CENPE CENPF CEP70 CERS6 CES2 CFB CFD CGREF1 CGRRF1 CHML CHTF8 CIMAP1B CKLF CLDN10 CLEC2B CLIC5 CLPTM1 CLSTN1 CMBL CMTM4 CNNM4 CNOT12 CNTN5 COBLL1 COL2A1 COL3A1 COL4A2 COL6A2 COPA COQ5 CORO1C COX7A2L CP CPB2 CPD CPNE6 CPSF7 CREB3 CREB5 CRLS1 CRYAA CRYM CRYZ CSDC2 CSF2RA CSNK1A1 CSNK1E CSNK1G1 CTNNAL1 CXCL13 CXCL9 CYFIP2 CYGB CYP2J2 CYP39A1 CYP4F12 CYRIB DBNDD2 DBNL DCN DDAH1 DENND3 DENND5A DEPP1 DGAT2 DHX30 DIAPH1 DIPK2A DISP1 DMD DMTF1 DMXL1 DNAJC16 DNAJC2 DNASE1L3 DNM1L DOCK1 DOLPP1 DPYS DSG2 DSP DSTYK DTX4 DUS4L DUSP9 DYSF EAF2 EBP ECHS1 ECI2 EEA1 EFCC1 EFR3B EGFR EIF4A1 ELOVL6 EPB41L1 EPB41L5 EPHX1 EPS8 ERAP2 ERG ERI2 ERO1A ESRRG ETF1 EVA1A EVL EXD2 EXT2 EXTL1 EZH2 F2 FAAP20 FAH FAM107A FAM13B FAM20B FAM81A FAM89A FBL FBLN5 FBXL12 FBXL14 FBXW2 FCER1G FCGR3A FCRLA FERMT3 FGA FGF1 FGFR3 FGG FMO1 FN1 FNDC3A FNDC3B FNIP2 FOLR1 FOXJ2 FOXJ3 FRZB FSD1L FTCD FXR1 FXYD2 FZD6 GADD45G GALNT10 GALNT9 GAPVD1 GAS2 GAS2L3 GATM GCKR GDA GET4 GFPT2 GGH GIMAP5 GINS2 GIT2 GLYAT GLYATL1 GNS GOLT1B GPD1 GPHRA GPM6B GPR160 GPR162 GRAMD1C GRB14 GRHPR GSN GSTA2 GSTM3 GUCY1A1 GYPC H2AJ HAAO HABP4 HAUS7 HBG2 HDAC7 HECTD4 HECW1 HGD HIBADH HIBCH HJURP HK1 HLA-A HLA-B HLA-DMA HLA-DOA HLA-DPA1 HLA-DQA1 HLA-DQB1 HLA-DRA HLA-DRB1 HLA-F HMCES HMGCL HMGXB3 HMOX1 HPCAL1 HPGD HPN HPR HS3ST4 HSD17B6 HSPB8 HTR2A IDH1 IFT57 IFT80 IGF2 IL15RA IL17RB IL1R2 IL2RG IMPA1 INPP5F INTS9 IP6K2 IPO9 IREB2 IRF2BP2 ITGB2 ITGB3 JAGN1 JAM3 JCHAIN JUP KCNJ10 KCNJ15 KCNK1 KCNV1 KCTD4 KCTD6 KCTD9 KDM3A KIAA1143 KIF12 KIF13B KIF21B KLC4 KLF8 KNG1 KPNB1 KPTN KRT18 KSR2 L3MBTL4 LAMA4 LAMC1 LARP4B LARS2 LDHD LGALS1 LGALS3 LHFPL6 LHPP LIMCH1 LIMS3 LIPA LIPE LLGL2 LMO4 LOX LPAR6 LPCAT1 LRP2 LRTM2 LST1 LTV1 LYPD1 LYPD6 LYSMD2 MAL MANBA MANEA MAP2K7 MAP7D2 MAPK8IP1 MAPT MARCKS MASP1 MATCAP1 MCEE MCM6 MCRIP2 ME2 MED20 MET MLH3 MON1B MPC1 MROH1 MRPL4 MS4A6A MS4A7 MSRA MSTO1 MT1B MT1E MT1G MT1H MT1X MTARC2 MXD3 MYLK MYOF MYOZ3 MYSM1 NAGS NAMPT NAP1L1 NAPEPLD NARF NAT8 NAV1 NBEA NCALD NCAM1 NDNF NDST1 NEFL NEK6 NELFB NETO1 NETO2 NHSL1 NHSL3 NID2 NIFK NIPA1 NIPBL NIPSNAP1 NKX2-1 NNT NOL4 NPIPB3 NPNT NR3C1 NRARP NRN1 NRP2 NRXN1 NSMCE2 NTN4 NTPCR NUP155 NUS1 OMG OR2W3 OTX2 P2RX4 P4HA1 PABPC4 PAFAH1B1 PAG1 PAH PALM PALS1 PAPPA PATL1 PCCB PCGF3 PCNT PCSK1N PDCD5 PDE4B PDGFRB PDIA3 PDIA4 PDLIM1 PDP1 PDZK1 PEPD PEX13 PEX7 PFKP PGAP6 PGK1 PGM2 PHB1 PHGDH PHYH PIP4K2A PIP4P2 PIPOX PITPNA PKLR PLA1A PLAG1 PLAT PLBD1 PLG PLK2 PLOD1 PLOD2 PLPP4 PLPPR4 PLSCR1 PLXNC1 PMP22 PMPCB PMS1 POGLUT2 POLR1D POLR2J POLR3H PPARA PPFIBP1 PPP1R16B PPP1R18 PPT2 PRAP1 PRDX2 PREPL PRRC1 PRSS23 PSD3 PSMB8 PSMB9 PTMA PTN PTPN13 PTPRC PTPRD PTPRK PTPRM PTPRO PTTG1IP PWP2 QSOX1 RAB24 RAB43 RAB5B RAB5C RAD1 RALGPS1 RALGPS2 RALYL RAN RAP2B RBP4 RBP5 RCAN2 RCL1 RELB RELL1 RESF1 REXO2 RGCC RGN RGS5 RHO RHOT1 RIMKLA RIPOR1 RMND5A RNASET2 RND3 RNF2 RNF207 RNF34 RNF38 RNF41 ROBO1 RPL18 RPL27A RPL34 RPL37A RPL38 RPS14 RPS15A RPS19 RPS23 RSRC2 RUNX1T1 RUSF1 S100A2 SAE1 SART3 SAYSD1 SBF2 SBSPON SCD SCG3 SCRN2 SEC14L1 SEC14L2 SEC23B SEMA3B SEMA6A SEMA6D SERPINA1 SERPINA4 SERPINA5 SERPINE1 SERPINH1 SERTAD2 SETD5 SF3A1 SFRP1 SGIP1 SGPL1 SH3GL1 SHROOM2 SIRPA SKAP2 SLAMF8 SLC13A3 SLC16A10 SLC1A1 SLC22A4 SLC22A6 SLC22A8 SLC25A23 SLC25A36 SLC25A42 SLC26A2 SLC2A2 SLC30A6 SLC30A9 SLC39A1 SLC39A14 SLC39A3 SLC43A1 SLC4A4 SLC6A1 SLC7A4 SLC7A8 SMAD2 SMPD1 SMPD4 SNN SNRNP200 SNTB2 SNX10 SNX11 SNX2 SOD2 SORBS2 SOSTDC1 SPAG9 SPATS2L SPIRE1 SPRN SPSB1 SPSB2 SRD5A1 SRGAP3 SRRM4 STC2 STK26 STRA6 STRBP SUCLG1 SUCLG2 SUGP2 SUOX SV2B TAGLN3 TAP1 TBK1 TCAIM TCF21 TCP11L1 TFAP2A TFPI2 TGFBI TGFBR3 TGIF1 TGM2 THY1 TIPARP TJAP1 TKFC TLN2 TLR3 TM9SF1 TMCO6 TMEM123 TMEM167A TMEM214 TMEM45B TMEM91 TMF1 TMSB10 TMSB4X TNFAIP6 TNFAIP8 TOPBP1 TP53BP2 TPCN1 TPR TRAF3IP2 TRIM62 TRPV2 TSPAN1 TTC38 TTYH3 TULP4 TYROBP UBA5 UBE2E2 UBE2Z UCHL1 UCKL1 UCP2 UGT2B4 USHBP1 USP2 USP3 USP9Y UTP4 UXS1 VAMP2 VCAN VEGFA VIL1 VPS33B VRK2 VTN WDR26 WDR82 XPC XPOT XYLT1 YME1L1 YOD1 YPEL4 ZDHHC16 ZDHHC17 ZDHHC6 ZIC4 ZNF12 ZNF185 ZNF281 ZNF292 ZNF395 ZNF75A ZWILCH

Column: 1756-0500-4-471-S5.XLS-sourceBatch660110-Renal_cell_carcinoma_metastasis_vs_no_Boer_J_M_et_al
Caption: In the total of 7**5**  Additional file 5Table S4. 72 differentially expressed gene sets  Click here for file
Genes (1663): A1BG AADAT AAK1 AAMDC AASDHPPT ABCB5 ABCB7 ABCD4 ABHD18 ABHD4 ABI1 ABTB3 ACAD8 ACADL ACADVL ACAT1 ACD ACER2 ACOT12 ACOX1 ACP2 ACSM3 ACTN4 ACTR3B ACTR8 ACVR1 ACVR2B ACY1 ADAM15 ADAM17 ADAMTSL4 ADGRE1 ADGRF5 ADGRG1 ADGRL2 ADIPOR2 ADO ADORA1 ADPRH AFAP1L1 AFF4 AFTPH AGPAT1 AGPAT3 AGPAT5 AGTPBP1 AHCYL2 AHSP AIF1 AIG1 AIPL1 AKAP10 AKAP11 AKAP13 ALDH1L1 ALDH5A1 ALDH7A1 ALKBH8 ALMS1 ALOX5AP AMOTL1 AMOTL2 AMPD3 ANAPC7 ANGEL2 ANK3 ANKH ANKHD1 ANKIB1 ANKMY2 ANKRD10 ANKRD17 ANKRD33 ANKRD55 ANO1 ANO10 ANTXR1 ANXA7 AOC3 AP1B1 AP1G1 AP2A2 AP2B1 AP4E1 AP4S1 AP5M1 AP5Z1 APC APCS APEX1 APOA2 APOC4 APOF AQP7 ARF5 ARFGAP1 ARFIP1 ARHGAP17 ARHGAP21 ARHGAP23 ARHGAP31 ARHGAP35 ARHGAP4 ARHGAP42 ARK2N ARL2 ARL4C ARL6IP5 ARL8B ARMC8 ARMH3 ARNT ARNT2 ARPC2 ARPC4 ARRB1 ASAP2 ASNS ATAD1 ATAD3B ATF5 ATG12 ATG13 ATG16L2 ATG4D ATG9A ATL2 ATMIN ATN1 ATOH8 ATP13A1 ATP2B2 ATP2B4 ATP2C2 ATP5F1D ATP5MC3 ATP5MJ ATP6AP2 ATP6V1A ATP6V1B1 ATP6V1C1 ATP6V1D ATP8A1 ATP9B ATPAF1 ATRN ATRNL1 ATRX ATXN2 ATXN2L ATXN3 ATXN7 AUTS2 AVL9 AXIN1 B3GAT1 B3GAT2 B3GNT2 BACE1 BAG1 BAG4 BAMBI BAZ1A BAZ2B BBS9 BBX BCAM BCAN BCAS1 BCKDHB BCKDK BCL2A1 BCL7A BCL9L BGN BHMT2 BID BIN1 BIRC2 BIRC6 BKGD BLTP1 BLTP2 BMI1 BMP1 BMP2K BORCS7 BRD8 BRME1 BSG BST1 BST2 BTN3A2 C12orf56 C17orf58 C18orf54 C1D C1QC C1orf115 C1orf167 C1orf21 C1orf35 C1orf54 C21orf91 C2CD2 C2CD2L C4BPA C6orf120 C6orf136 C7 C9 CACNA1C CACNA2D2 CADM3 CALCOCO2 CALD1 CAMK2A CAMKK2 CAMKV CAMSAP1 CAND1 CAPG CAPN6 CAPS CARD14 CARMIL3 CARNS1 CASC3 CAST CBL CCDC174 CCDC6 CCDC69 CCDC80 CCK CCL16 CCL3L3 CCM2 CCNF CCSAP CD276 CD300C CD37 CD47 CD48 CD59 CD93 CDC27 CDC37 CDC42 CDC73 CDH11 CDH13 CDH2 CDH24 CDH6 CDIP1 CDK16 CDK2AP2 CDON CEBPA CELF2 CELF4 CENPE CENPO CEP41 CEP57L1 CEP70 CEP78 CEP97 CERS4 CES2 CHCHD6 CHD2 CHI3L1 CHL1 CHM CHMP2B CHPF CHPF2 CHPT1 CHRNA5 CHTF8 CHURC1 CIB2 CIRSR CLCN7 CLEC11A CLEC16A CLEC1B CLEC2B CLEC2D CLEC9A CLIC1 CLIP3 CLMN CLPTM1 CLSTN1 CMPK2 CMTM4 CMTR2 CNDP2 CNIH2 CNN2 CNNM4 CNOT2 CNOT6L CNP CNPY2 CNST CNTF CNTN6 COBLL1 COG7 COL16A1 COL6A3 COMMD7 COQ4 COQ6 COQ7 COX7A2 COX7A2L CP CPEB4 CPN1 CPT1B CPVL CR1L CREB5 CREBL2 CREBRF CRTC1 CRYAB CRYBG2 CRYBG3 CRYZ CSDC2 CSF2RA CSF2RB CSH2 CSNK1D CSNK1E CSNK2A2 CSNK2B CTF1 CTNNA2 CTSF CTSL CUL7 CUTC CX3CL1 CX3CR1 CXCL14 CXCL16 CXCL9 CYBC1 CYFIP2 CYLD CYP1A1 CYP2C8 CYP2J2 CYP2U1 CYP3A4 CYP4F11 CYP4Z1 DCAF12 DCAF5 DCAF6 DCUN1D1 DDHD2 DDO DDX18 DDX3X DEAF1 DEF6 DENND10 DENND2D DEPDC1 DERL3 DGAT2 DGKQ DHRS12 DHRS3 DHX37 DHX38 DIO1 DIO2 DIPK2A DIS3 DISP1 DKC1 DLG1 DLG3 DLG5 DLGAP4 DNAAF9 DNAH17 DNAJA2 DNAJA4 DNAJB11 DNAJB14 DNAJB2 DNAJB5 DNAJC16 DNAJC18 DNAJC27 DNAJC5 DNAJC9 DNASE1L1 DNTTIP1 DOC2A DOCK9 DOT1L DPH1 DPH7 DPP4 DPP6 DPP9 DPYD DPYSL5 DSG1 DSTYK DTWD2 DTX1 DTX4 DUSP14 DUSP21 DUSP9 DYNC1H1 DYNC1LI1 DYNLT2 DZIP1 EAPP EEA1 EEF1A1 EEF1B2 EEFSEC EFCAB14 EFNA5 EGFL7 EGR1 EHD3 EIF1B EIF2B3 EIF3J EIF5A ELAVL2 ELAVL3 ELF4 ELOVL6 EMC10 EMC9 EML5 ENAH ENDOD1 ENGASE ENPP2 ENTR1 EPB41L1 EPC2 EPHX1 ERCC1 ERCC2 ERCC3 ERGIC2 ERI3 ERLIN2 ESAM ETFDH ETV4 EVPL EXOSC2 EXPH5 EYA2 EYS F2 F8A1 FADS3 FAF2 FAIM2 FAM149B1 FAM168B FAM174C FAM184A FAM184B FAM20A FAM219B FAM222B FAM234A FAN1 FARP1 FASTKD2 FAT2 FAXDC2 FBRS FBXL15 FBXO21 FBXO3 FBXO4 FBXO9 FBXW11 FBXW7 FBXW8 FCGR2B FDPS FGB FGFR1 FGGY FGL2 FHIP2B FHIT FHL1 FIS1 FKBP1B FMNL2 FMNL3 FMO1 FNBP1 FNBP4 FNDC3A FNDC3B FNTA FOCAD FOXJ3 FOXK2 FRZB FSAF1 FTCD FUBP3 FUCA1 FXYD2 FZD6 G3BP2 GABRA5 GABRB3 GAPVD1 GAS1 GAS2 GATA4 GCDH GCH1 GCKR GCN1 GDAP1 GDE1 GEMIN7 GET3 GET4 GFM2 GFPT1 GFRA1 GHDC GIMAP4 GINS3 GKN2 GLB1 GLB1L2 GLCCI1 GLCE GLE1 GLT1D1 GM2A GMNN GNA12 GNA15 GNAS GNAZ GNB4 GNE GNG4 GNG5 GNPNAT1 GOLGA5 GOLPH3 GOLT1B GOPC GORASP2 GOSR1 GP9 GPATCH2 GPATCH8 GPCPD1 GPI GPM6A GPR183 GPR83 GPRC5B GPS1 GPX8 GRHPR GRIA3 GRIN2A GRINA GRM2 GRM5 GRPEL2 GSN GSTM3 GSTM4 GTF2I GTF3A GTF3C1 GTF3C3 GTPBP10 GUCA1B GUCY1A1 GUK1 GULP1 GYPE H2AC11 H2AC6 H6PD HACD2 HADHA HAO1 HAPSTR1 HAT1 HAUS2 HAUS7 HBA2 HCLS1 HCRTR1 HDAC7 HDGFL3 HECW1 HEPACAM HEPACAM2 HERPUD1 HFE HGD HIBCH HIF3A HINFP HIPK1 HJURP HKDC1 HLCS HM13 HMBS HMGN2 HNMT HNRNPA3 HNRNPM HNRNPR HNRNPU HOMER2 HPCA HPF1 HPS1 HPS4 HS2ST1 HS3ST4 HSD17B1 HSD17B11 HSD17B8 HSPA8 HSPB2 HTR3A HTRA3 HUWE1 ICE2 ID3 IDH2 IER2 IER5 IFI44L IFT122 IFT80 IGFLR1 IKZF1 IKZF5 IL13RA1 IL17RB IL2RG IMPA1 IMPACT INPP5K INPPL1 INSR INTS14 INTS4 INVS IPO11 IPO5 IQCN IQGAP2 IRF2 IRF4 IRS2 IRX3 ISCU ITFG2 ITGA3 ITGA6 ITGB8 ITSN1 IVD IVNS1ABP JAKMIP1 JAKMIP3 JCHAIN JMJD1C JOSD1 JUNB KANSL1L KAT6A KAZN KCNH3 KCNJ10 KCNJ15 KCNQ4 KCTD12 KCTD20 KDELR1 KDM1A KDM5B KDM5C KDR KHDRBS1 KHK KIAA0040 KIAA1586 KIAA1671 KIAA2013 KIDINS220 KIF16B KIF1B KIF20B KIF3A KIF3B KIFAP3 KIFC2 KISS1 KLC4 KLF5 KLF8 KLHL12 KLHL25 KLHL3 KLHL5 KLK7 KLRD1 KLRK1 KMT2C KMT2E KPNA6 KRT14 KRT17 KRT80 KTI12 L1CAM LAMP1 LARP4 LARS1 LARS2 LAS1L LEP LGALS3BP LHFPL6 LIAS LIG1 LIMCH1 LIMK1 LIMS3 LIPE LIPT1 LMAN1 LMBRD1 LMNA LMNB1 LMNB2 LOC728743 LOXL1 LOXL2 LPAR6 LPCAT1 LPCAT2 LPIN3 LPL LPP LRATD2 LRG1 LRIG1 LRP1 LRRC31 LRRC49 LRRC8A LRRC8B LRTM2 LSAMP LSM14A LST1 LTBP4 MAN1C1 MAN2B2 MAN2C1 MANBA MAP1LC3B MAP1LC3B2 MAP2K2 MAP3K11 MAP3K20 MAP3K3 MAP3K6 MAP3K7 MAP3K8 MAPDA MAPK1 MAPK1IP1L MASP1 MAT1A MAT2B MAX MBD6 MBNL3 MBOAT1 MBTPS2 MCM3AP MCM5 MCM8 MCM9 MCPH1 MCU MCUR1 MDH1 MDP1 ME1 ME2 MED12L MED20 MED24 MEF2C MEST METTL2A MFAP1 MFAP3 MFAP3L MFAP5 MFSD1 MFSD11 MGST1 MICA MICAL3 MID2 MIOS MKLN1 MKNK1 MLH3 MLLT10 MLXIPL MNDA MNT MON1B MPC1 MPDU1 MPDZ MPEG1 MPI MPP1 MPPE1 MPST MPV17 MRC1 MRO MRPL23 MRPL24 MRPL45 MRPS14 MRPS25 MRPS6 MRPS9 MRS2 MSANTD2 MSI1 MSN MSRB2 MSTO1 MTA1 MTCL3 MTG1 MTHFR MTIF3 MTMR2 MTMR6 MTMR7 MTRR MTUS2 MUC1 MUC15 MVB12B MXRA8 MYB MYCBP2 MYCL MYH14 MYL9 MYO15B MYO18A MYO5C MYOZ3 NAA10 NAAA NAB1 NADK NAP1L4 NAPEPLD NBN NCALD NCOA5 NCOA6 NCOR2 NCSTN NDC80 NDRG3 NDUFA2 NDUFAF7 NDUFB2 NEDD9 NEFH NEFL NEFM NEIL1 NEMP1 NET1 NETO2 NEUROD6 NFATC3 NFE2L2 NFIB NFIL3 NGF NHERF1 NHERF2 NINJ1 NIPA1 NIPAL3 NIPSNAP3A NKG7 NLGN1 NMNAT2 NOL12 NPTXR NR1H2 NR3C1 NR5A2 NRDC NRDE2 NRG1 NRXN1 NSF NSMCE3 NSUN3 NSUN4 NT5C2 NT5E NTAN1 NUCB2 NUCKS1 NUDC NUDT4 NUDT9 NUP107 NUP133 OAS2 OCIAD1 OGFRL1 OGT OLA1 OLAH OLFML2A OLIG1 OMA1 OMG OR2W3 ORC6 ORM1 OSBP2 OSBPL3 OSBPL6 OSGIN2 OSTM1 OTUD7B OVOL1 OXCT1 OXR1 P2RX5 P2RY1 P2RY13 P2RY14 P2RY6 PAK1IP1 PAK2 PALM PALS1 PAOX PAPOLG PAPPA PAQR8 PARP1 PARVA PASK PATL2 PAXIP1 PBLD PBRM1 PCDH17 PCDHB5 PCLO PCM1 PCNT PCP4 PCSK1N PCYOX1 PDCD4 PDCD6IP PDE1B PDE4D PDE4DIP PDIA3 PDIA5 PDPN PDZD8 PDZK1 PEG10 PEPD PER1 PER3 PEX11A PEX7 PFKFB2 PFN2 PGAP3 PGD PGK1 PGM2L1 PGRMC1 PGS1 PHACTR2 PHAF1 PHETA2 PHF1 PHF3 PHF8 PHLDB2 PHYHIPL PI16 PIAS2 PIGS PIGT PIGV PIK3R3 PIKFYVE PINX1 PJA2 PKIB PKN1 PKP3 PKP4 PLA1A PLA2G12A PLA2G7 PLBD1 PLCB4 PLCD4 PLCG2 PLCXD1 PLD2 PLEC PLEKHG1 PLK4 PLPPR4 PLPPR5 PLXNA4 PLXNB2 PMPCA PMS1 PNPT1 POFUT1 POLDIP3 POLE4 POLG2 POLR2E POLR2J POMP POP5 PPA2 PPARA PPHLN1 PPID PPIP5K2 PPM1D PPM1K PPOX PPP1R12C PPP1R18 PPP1R2 PPP1R7 PPP2R5B PPP2R5D PPP2R5E PPP3CA PPP3CC PPP4R2 PPP6C PRDM2 PRDX2 PRELID1 PRELP PREPL PREX1 PRIM2 PRKAA1 PRKCB PRKCE PRKCH PRKCZ PRMT1 PRMT2 PRNP PROK1 PRPF38B PRPF6 PRR15L PRR29 PRRC1 PRRC2A PRSS8 PSD PSEN1 PSMB2 PSMB9 PSMC2 PSMC6 PSMD2 PSMD3 PSMD5 PSME4 PSMF1 PSMG2 PSORS1C1 PTAR1 PTCD3 PTEN PTMA PTPA PTPDC1 PTPN11 PTPRC PVR PXK PXYLP1 PYGL PYM1 QKI R3HCC1 RAB11FIP4 RAB14 RAB18 RAB21 RAB28 RAB37 RAB3B RAB40AL RAB43 RAB5C RAB9B RABGAP1L RABIF RABL6 RAC1 RAD51B RALBP1 RALGAPA1 RALGAPA2 RALGPS2 RALYL RANBP2 RANGAP1 RARA RASA1 RB1CC1 RBBP4 RBBP6 RBFOX1 RBM27 RBM33 RBM48 RBMS3 RBP5 RBPMS RCAN2 RCC2 RDH5 RELCH RESF1 RFK RFNG RFTN1 RGL3 RGN RGS8 RHBDF2 RHOT1 RICTOR RIOK3 RLIM RMI1 RNASE2 RNASEH1 RNASEH2B RNASEH2C RNF111 RNF123 RNF130 RNF168 RNF34 RNF38 RNF41 RNPEP ROBO2 RPA2 RPGRIP1L RPL17 RPL28 RPL34 RPL37 RPS14 RPS16 RPUSD4 RRAS RSRC2 RSRP1 RSU1 RTCA RTF1 RWDD3 RXRG SAE1 SAFB SAMD4B SAMD8 SAMM50 SATB2 SBF2 SCAF1 SCAMP2 SCAMP3 SCARA3 SCNM1 SCNN1B SCRN2 SCRN3 SDHAF2 SDHD SDK1 SEC22A SEC24A SEC63 SELE SELENOT SELP SEMA6D SEMA7A SENP2 SERBP1 SERINC2 SERP1 SERPINA7 SERPINE1 SERPINE2 SETBP1 SF3A1 SF3B1 SF3B6 SFI1 SFMBT1 SFTPB SGCB SGIP1 SH3BP2 SIAH2 SIK2 SIRAL1 SIRAL2 SKIL SKP1 SLC17A5 SLC1A2 SLC1A3 SLC1A4 SLC22A7 SLC22A9 SLC25A36 SLC25A39 SLC25A42 SLC27A4 SLC2A13 SLC30A2 SLC30A9 SLC31A1 SLC35A2 SLC37A1 SLC38A1 SLC39A3 SLC39A9 SLC43A2 SLC44A2 SLC45A1 SLC45A4 SLC4A1 SLC4A5 SLC5A6 SLC60A1 SLC6A12 SLC6A15 SLC6A8 SLC9A8 SLC9B2 SLCO3A1 SLCO4A1 SLPI SMAD2 SMAD7 SMARCD1 SMC5 SMG7 SMG9 SMNDC1 SMO SMOX SMPD1 SMPD4 SMS SNAP23 SNAP25 SNAP29 SNRNP200 SNRPN SNW1 SNX1 SNX15 SNX25 SNX27 SNX4 SOCS3 SOCS5 SON SORL1 SOX9 SP110 SPAG9 SPART SPATA33 SPINT1 SPINT2 SPIRE1 SPOP SPOPL SPP1 SPRED2 SPRYD7 SPTAN1 SRARP SREBF2 SREK1IP1 SRM SRSF10 SS18L2 SSBP4 SSR1 ST3GAL4 ST8SIA5 STAMBP STARD7 STAT5A STAT5B STBD1 STC1 STIM2 STK17A STK17B STK4 STOM STOML1 STOML2 STON1 STX16 STX4 STX6 STXBP2 STYK1 SUGP1 SUGP2 SUGT1 SUMF2 SUN1 SUPT16H SUPT5H SUPT6H SUPT7L SURF6 SUSD6 SVIP SYDE1 SYK SYN2 SYNJ2BP SYNPO2 SYNRG SYTL1 SYTL2 TADA1 TAF1A TAF9B TAGLN3 TANC2 TANGO6 TAOK2 TAPBPL TARBP1 TARDBP TASOR TAT TBC1D10B TBC1D16 TBCA TBCC TBCK TBPL1 TBX2 TBXAS1 TCAIM TCEA1 TCF19 TCF21 TCF7 TCF7L1 TCFL5 TCHP TCTN1 TCTN3 TDRKH TEF TEK TENT4B TERF2IP TESC TESK1 TET2 TEX2 TFF1 TFPI TFRC TGFB1 TGFBR3 TGFBRAP1 THADA THG1L THNSL1 THOC7 TIE1 TIMM10B TLN1 TLR7 TM7SF3 TM9SF1 TMCC2 TMCO6 TMEM11 TMEM115 TMEM131 TMEM141 TMEM150A TMEM163 TMEM17 TMEM187 TMEM221 TMEM231 TMEM37 TMEM41A TMEM45A TMEM59L TMEM63A TMEM86A TMEM9B TMF1 TMLHE TMOD3 TMPO TMX3 TNC TNFSF13 TNFSF13B TNIK TNRC18 TNXB TOGARAM1 TOM1L2 TOMM20 TOMM34 TOP2B TOR1A TPD52L2 TPM1 TPRA1 TPSAB1 TRA2A TRAIP TRAPPC1 TRAPPC11 TRIB2 TRIM22 TRIM32 TRIM44 TRIM66 TRIP11 TRIR TRMT2A TRMT61A TTC17 TTL TTLL5 TTN TUBB3 TUBG1 TUBG2 TUBGCP4 TULP4 TUT7 TXNDC16 TYW5 U2SURP UAP1 UBAC2 UBAP2L UBD UBE2C UBE2E1 UBE2E2 UBE2H UBE2N UBE2Q1 UBE2T UBE3C UBN1 UBR3 UBR5 UBXN2A UCHL5 UCP2 ULK2 UNC119 UNC13B UQCR11 UQCRB UQCRC1 URI1 UROS USE1 USF3 USP13 USP19 USP33 USP42 USP53 USP7 VAC14 VAMP2 VCAM1 VCAN VEGFD VMA12 VPS11 VPS13B VPS4B VSIG10 VSTM2A VXN WARS1 WDFY2 WDPCP WDR20 WDR33 WDR37 WDR5B WDR73 WDR76 WFS1 WIPF1 WIPF2 WLS WNK2 WSB1 WSCD1 WWP1 XIAP XPNPEP3 XPO5 XPO7 XRCC1 XRN1 YDJC YIPF4 YJU2B YME1L1 YPEL1 YRDC YTHDF2 YTHDF3 ZBED5 ZBTB1 ZBTB4 ZBTB42 ZBTB46 ZBTB5 ZC4H2 ZCCHC3 ZDHHC2 ZDHHC21 ZDHHC23 ZDHHC3 ZDHHC6 ZER1 ZFAND5 ZFP28 ZFP82 ZIC1 ZKSCAN1 ZMYM2 ZMYND19 ZNF185 ZNF217 ZNF23 ZNF232 ZNF26 ZNF264 ZNF268 ZNF281 ZNF292 ZNF347 ZNF358 ZNF385A ZNF385B ZNF500 ZNF501 ZNF518B ZNF565 ZNF585B ZNF589 ZNF616 ZNF646 ZNF707 ZNF718 ZNF75A ZNF821 ZNF92 ZNFX1 ZNHIT6 ZRANB1 ZRSR2 ZSCAN25 ZSCAN30 ZUP1

Column: 1756-0500-4-471-S5.XLS-sourceBatch660110-Metastatic_kidney_cancer_survival_analysis_Vasselli_J_R_et_al
Caption: In the total of 7**5**  Additional file 5Table S4. 72 differentially expressed gene sets  Click here for file
Genes (33): ADAM11 ARL3 CELSR2 CRP CX3CR1 CXCR6 EGR2 ENDOU ENG EPHB3 FABP7 FOSL1 GBP1 GTF2F1 IL1B KBTBD11 LOX MMP12 MMP14 NT5DC2 PDK4 PPP1R7 PRKAB2 RAB3A RGN RGS5 RRAGB SERPINB9 SFTPC SYN1 TRIM23 VCAM1 ZBTB22
